Source: Rummagene, which extracts columns of genes from supplementary tables. Genes are given as human symbols even where the study used another organism, and not in the table's order.

Genes (61): MAP2, NR1H2, GSK3B, PTGS1, RORC, CASP9, PRKAA2, PRKCA, EGFR, BBC3, MMP9, NOS2, NPC1L1, CFLAR, MAPK1, CCND1, AR, SREBF2, NEDD4L, TP53, TRAF2, TNF, BAX, CYP17A1, CDKN1B, CASP3, RELA, MAPK11, MUC5AC, MMP1, HIF1A, MCL1, AKT1, NR1H3, HMGCR, IL6, TGFB1, F3, CDK9, CASP8, CCL26, ERN1, CYP51A1, CCL2, CDK4, CDKN1A, CYP2C19, VEGFA, EDN1, PRKCD, NFKB1, KDR, SPP1, BCL2, MMP13, CXCL8, CTNNB1, JUN, CYP1A2, CYP19A1, FN1
Column: Table_2.XLSX-Atractylodes_lancea-PTGS2

Genes (340): EGF, CA13, LEF1, GK, BAX, AQP4, DNAJC5, CSNK2A1, CYP19A1, CCL2, RAF1, MAPK8, MAPK1, CA9, GJA1, RUNX2, PRKCB, ARG1, CYP2D6, AVPR2, APOE, ABCB1, MMP9, PRKAA1, TGFB1, MYLK, PTGS1, XDH, CYP1A2, CHUK, TIMP1, ESR2, NR1H2, MTOR, PRKAA2, CLDN4, EGR1, SLC2A4, IL10, NRF1, CALCA, ATF4, RB1, CAMK2B, ABCC1, G6PD, MSH6, JUN, CYP1A1, GABRR3, RORC, CXCL8, NFE2L2, SLPI, MUC5AC, NPC1L1, ABCA1, ALOX15, COMT, HTR7, STAT1, SLC22A12, SLC2A1, GSK3B, HSF1, THBS1, KHK, SIRT1, SDHB, MAP3K5, GSTM1, TNFRSF10B, CYP2C8, PKN1, NDUFV2, TOP1, CYP51A1, IL17A, GPBAR1, CDC42BPA, DAPK1, ALOX5, AKR1C1, CYP1B1, DRD2, GPR35, CDK6, CA14, NR1I3, GAA, POR, GSTP1, PGP, IGFBP3, GCK, PTGS2, PRRT2, P2RX4, BRCA1, PTEN, MMP1, CA7, NCF1, CDKN1A, NGF, XBP1, SLC22A3, FOS, MMP2, HNRNPA1, CRH, SULT1E1, KDM4E, LEP, DRD1, EDN1, CAT, BECN1, RASSF1, TRPV1, SPP1, MLXIPL, NFKB1, PTPRS, PLK1, NFKBIA, GRIN2A, CORT, OLR1, KDM1A, EGFR, AXIN2, PLAT, PRKCD, MYC, HSPA4, E2F2, EZR, ALOX12, HVCN1, PTPN11, TH, CXCR1, SLC23A1, CXCL10, MYLK3, PTK2B, ODC1, BCL2L1, SLC22A2, ABCG2, AR, BCL2, HTR1A, RET, PPARG, CCND1, PRKCG, CDK1, MAPK14, NPEPPS, ADORA2A, TXNIP, IFNG, NUAK1, DNMT1, MAPK3, AKR1A1, F3, VASP, CYP2E1, IKBKB, CASP8, CA6, IL2, PON1, CYP17A1, DRD3, SERPINE1, MLC1, AKR1C3, BDNF, CAV1, VDR, FCAMR, NPPC, JAK2, TJP1, SIGMAR1, AKR1B1, DRD4, CA4, MET, BCHE, VEGFA, ICAM1, IL4, ACHE, AKR1C2, PRKCA, ALK, CA1, PIK3R1, ERN2, MST1, HMOX1, IL1B, DNMT3B, GUSB, PTK2, FOSL1, CRTC1, CA2, SRC, CYP2C19, CXCL1, HIF1A, NOS3, SCARB1, CREB1, ERBB2, AXIN1, NEK2, USP10, HTR2A, SELE, ELK1, EFNB2, CHRM1, BMP2, KCNJ11, AGT, GSTM2, AKR1C4, AMER1, LDLR, CASP1, CEBPB, HSPB1, CHEK2, UQCRC1, CA3, NOS2, HSPA5, AHR, TOP2A, CA5A, SYK, FASN, CXCL2, FLT3, IL6, VIM, MECP2, COL1A1, HSP90AA1, PLA2G1B, CYP2J2, IGF1R, MPO, PIK3CG, TXN, SCD, STAT3, NEK6, PYGL, NR1I2, CA12, VCAM1, CRP, GLO1, CYP3A4, CDKN2A, CTSD, CHRM4, MSH2, DDIT3, PTX3, MPG, MAPT, AURKB, CTNNB1, NOX4, TP53, TYR, IL1A, SLC1A6, IRF1, NKX3-1, SREBF2, PPARA, CDH1, HK2, MMP13, NQO1, E2F1, IDO1, ADORA1, APEX1, PLAU, CLDN5, MCL1, HSD17B2, CYBB, BACE1, LYN, MAP2, CD40LG, AXL, ADRA2C, NR1H3, SREBF1, AKT1, F2, ADIPOQ, TNF, CASP3, PARP1, PIK3CB, SLC16A1, INSR, DHODH, SLC9A3, ERBB3, KDR, RXRA, IRS1, HMGCR, CASP9, EIF2S1, ADRA2B, PIM1, NLRP3, HTR2B, MMP3, UGT1A9, RELA, CCNB1, CDK2, ID1
Column: Table_2.XLSX-Phellodendron_amurense-MAOA

Genes (373): SMAD2, MUC5AC, PTEN, POR, ACHE, NOX4, CDK9, RXRA, HIF1A, CA2, AVPR2, TNFRSF10B, CA4, MMP1, MMP2, CAV1, PPARA, PPARG, VCAM1, CA9, NCF1, MMP13, CYP2E1, MAOA, NR3C1, PIK3CD, NQO1, SOD1, ALK, AR, EIF2S1, SOST, CASP3, BIRC3, JUN, NR1H3, SLC16A1, AKR1B1, CEBPB, HNRNPA1, NOX5, NUAK1, MAPK3, CYP1A2, IGFBP3, FOSL2, CD40LG, CASP1, CHEK2, CXCL10, SYK, RASSF1, HMOX1, PIK3CB, TRPV1, CTNNB1, CXCL2, OLR1, GCK, CCNB1, ESR2, PIK3R1, CYP51A1, CYBB, CYP1A1, IGF2, CYP17A1, CCL2, KDM4E, DNMT3B, TTR, GSTM1, MYC, NFKBIA, CYP2J2, BBC3, MAP2, CTSL, NEK6, BACE1, PRKCD, BMP2, BCL2L1, CYP19A1, KHK, F2, CA12, RELA, SLC22A3, EZR, CFLAR, XDH, PLAU, HSPB1, SMAD3, CDK6, UQCRC1, FOSL1, ODC1, TNFRSF11B, CAMK2B, PLEK, IL6, CYCS, BIRC2, SCNN1A, APOD, TLR2, TIMP1, STAT3, UGT1A9, IKBKB, APOE, DKK1, CRH, CTSD, CYP3A4, RPS6KA3, CA5A, TNKS2, COMT, NDUFV2, BRCA1, HK2, HVCN1, LEF1, SLC23A1, HSP90AA1, SCD, VDR, PKN1, E2F2, ESR1, ALOX15, GABRR3, PLA2G1B, CLDN5, MMP9, VIM, SREBF2, APEX1, CASP9, SLC22A12, AQP4, AKR1C3, MAP3K5, GSK3B, AKR1C4, MAPK14, CCN2, GLO1, MYLK, BAX, LEP, IL17A, LY96, CCND1, PYGL, ICAM1, DHODH, PTX3, NOS3, TYR, CXADR, NRF1, AKR1C1, PTK2, NSFL1C, DNMT1, AKR1A1, USP10, NR1I2, CXCL8, CAT, CYP2C19, FOXP3, TH, SELE, ARG1, GK, PRKCB, EFNB2, CHUK, PRKAA1, CYP1B1, SIRT1, SLC2A4, NKX3-1, BCL2, EDN1, INSR, PTGS2, MAOB, ABCG2, SPP1, BCHE, JAK2, CORT, PGP, NEDD4L, IDO1, MMP3, HSPA4, CASP8, ABCB1, CDKN1B, PLAT, MPO, PTK2B, BMPR2, CA1, ADIPOQ, NFE2L2, TOP2A, MECP2, MCU, AXIN2, PRKCA, TRAF2, DAPK1, FLT3, IFNG, P2RX4, MPG, TJP1, DDIT3, IRF1, CYP2D6, SLC2A1, FABP1, SIGMAR1, CA6, CLDN4, AKR1C2, STAT1, E2F1, NR1H2, AKR1B10, NGF, MICAL1, IL1A, CSNK2A1, RUNX2, GSTP1, CA14, TNKS, AHR, IL1B, FOS, CRP, COL1A1, ERN2, MLC1, MET, SLC9A3, FABP5, ERBB3, CCL26, ADORA2A, ERN1, TGFBR1, CDK1, MYLK3, HSD17B2, ALOX12, NPEPPS, MAPK8, CRTC1, CDKN1A, EGF, ID1, CDK2, HTR2B, MAPK11, SULT1E1, DRD4, TGFB1, BDNF, PIK3CG, ESRRA, NEU1, IGF1R, TOP1, AURKB, EGR1, ABCA1, ADRA2C, THBS1, GSTM2, HMGCR, PRKAA2, HSD17B1, AMER1, VEGFA, CA3, ERBB2, CDKN2A, NEK2, CDH1, AXIN1, SREBF1, CDK4, F3, TP53, CYP2C8, LYN, PIM1, NOD2, GPR35, SLPI, RAF1, BECN1, SERPINE1, DIO1, PON1, HSF1, VASP, ADRA2B, NFKB1, MCL1, NFATC1, AKT1, KDR, SRC, PTPN11, PARP1, AXL, LDLR, RET, IRS1, CA13, CLDN2, EGFR, MLXIPL, TXN, KDM1A, ADORA1, PTPRS, GAA, TXNIP, GUSB, IL2, RB1, ABCC1, XBP1, PLK1, HSPA5, IL10, CA7, GRK6, PTGS1, CXCR1, DNAJC5, CHRM1, ELK1, ATF4, RORC, CREB1, MAPT, MTOR, NLRP3, FASN, ALOX5, NPC1L1, FN1, NOS2, SLC22A2, MAPK1, EGLN1, NR1I3, SCARB1, TLR4, CAMK2G
Column: Table_2.XLSX-Achyranthes_bidentata-TNF

Genes (69): BACE1, CAV1, AR, IL1B, VCAM1, NPC1, NFKB1, SHBG, ESR1, PCSK9, CRTC1, APOB, LAMP1, SCP2, ABCF3, SREBF2, AQP8, FGF1, NPC1L1, APP, CD81, CASP1, SGMS2, CYP17A1, STAR, SCAP, SMO, IL4, LPL, ESRRA, RORA, LAMP2, AQP1, SIRT1, ABCG8, CRISP2, ABCA1, SCARB1, RORC, NUS1, NR1H3, PRKCB, PON1, HMGCR, NOTCH1, ACE, HIF1A, TNF, CYP19A1, SHH, CYP51A1, ACAT1, COG2, CYP46A1, NR1H2, CDH1, PLP1, TSPO, ABCG5, NKX2-5, CAV3, ATP2A3, DDIT3, LY96, MPP1, LRP1, GPR55, LDLR, SNX8
Column: Table_2.XLSX-Coix_lacryma-jobi-PPARA

Genes (309): SULT1E1, PTK2, GAA, TJP1, SYK, F2, EGR1, MCU, FASN, ANO1, CD40LG, MYLK, CA6, TYR, XDH, PTGS2, IL6, IGF1R, BIRC3, HSF1, NFKB1, CRTC1, HSPB1, BMP2, ALOX5, SPP1, NQO1, KDM4E, CA2, CD38, MUC5AC, DAPK1, AKR1A1, CDK4, MMP1, PTGS1, TERT, IL1B, ABCB1, ESRRA, MAPK1, MAPK3, UGT1A9, TOP2A, SLC2A4, CYP2C8, VIM, PLA2G1B, ERBB3, BMPR2, CYP19A1, CHUK, RELA, HSPA4, AXIN1, CDK1, VEGFA, AURKB, BACE1, CA13, ZHX2, USP10, SERPINE1, CDKN2A, PGP, NKX3-1, ADORA2A, TNF, P2RX4, TNKS2, CCL2, XBP1, CCND1, SELE, XIAP, RUNX2, F3, BCL2L1, GSTP1, PRKCD, GSTK1, KDM1A, TXNIP, SIRT1, HSPA5, ESR1, CAMK2B, LYN, AKR1C1, APP, RASSF1, PLEK, KHK, AKR1B10, AKR1C3, BIRC2, VDR, GK, CLDN5, ARG1, TXN, SLC16A1, CYP1A2, HSP90AA1, ERBB2, INSR, IL17A, CA14, APEX1, CXCL8, CASP3, CASP9, CYP2E1, MLXIPL, CREB1, CDKN1A, NLRP3, CHEK2, NOS3, PLAU, E2F1, CYP1A1, BAX, NPEPPS, DIO1, NR1H3, PPARA, AVPR2, NSFL1C, CA4, STAT3, BRCA1, MMP9, CXCL10, MAPT, NCF1, AKR1B1, PLK1, TNKS, ABCC1, AKR1C2, SIRT3, IGFBP3, PIM1, CYP2C19, MAPK8, IRF1, GSTM2, NEK2, SLPI, HNRNPA1, JAK2, FLT3, NGF, PIK3CB, CA9, SMAD3, IL1A, NRF1, ESR2, HVCN1, EGF, ALK, CSNK2A1, CDK2, COL1A1, PTPRS, PTX3, MMP2, PRKCB, PRKCA, PIK3CG, ADORA1, AXL, HMGB1, IL4, PPARG, POR, LDLR, GSTM1, NEK6, ADIPOQ, TP53, EGFR, CDH1, E2F2, HK2, FOS, ATF4, PLAT, MMP13, MCL1, NDUFV2, MPG, CXCR1, AR, THBS1, CA7, SRC, DNAJC5, PIK3R1, ELK1, IL10, ABCG2, CRH, ABCA1, NUAK1, MECP2, GCK, GABRR3, MYC, CAT, PRKAA1, ICAM1, TOP1, VCAM1, AHR, ALOX12, PRKAA2, PON1, HMOX1, MET, TBK1, SLC2A1, NR1I2, PRKCE, NOX4, DRD4, HDAC9, LEF1, MAPK14, CA12, STAT1, TTR, BDNF, CLDN4, PTEN, TGFB1, PTGES, TNFRSF10B, HSD17B1, AKT1, HIF1A, CA3, MAP3K5, SCD, IFNG, PTK2B, FOXP3, CCNB1, ABCC2, CRP, MPO, GSK3B, CTSD, CA5B, NFKBIA, RB1, EIF2S1, PTPN11, AKR1C4, CDK9, FOSL1, MTOR, ERN2, GLO1, MAOA, GPR35, NOS2, JUN, MMP12, MMP3, AXIN2, CAV1, COMT, IL2, CA5A, VRK1, BCL2, ODC1, PARP1, CTNNB1, CLDN2, CXCL2, PTPN1, NFE2L2, SLC22A12, UQCRC1, ALOX15, APOE, SLC23A1, CYP3A4, PTN, RAF1, ACHE, PYGL, HSD17B2, KDR, ERG, PKN1, CDK6, CASP8, CA1, NR1I3, CYP1B1, CEBPB, RPS6KA3, GAK, FFAR1
Column: Table_2.XLSX-Lonicera_japonica-MDM2

Genes (9): CYP51A1, NR1H3, AR, ESR1, NPC1L1, TYMS, RORC, HMGCR, CYP17A1
Column: Table_2.XLSX-Ligusticum_chuanxiong-VCAM1

Genes (26): CYP51A1, MMP7, GSK3B, PTGR1, CASP3, NFKB1, NR1H3, NPC1L1, NLRP3, NR1H2, CYP19A1, SIRT1, SREBF2, ESR2, ESR1, FGFR2, RORC, AR, IL2, CYP17A1, VCAM1, MAPK1, AKT1, USP5, HMGCR, ABCB1
Column: Table_2.XLSX-Clerodendrum_cyrtophyllum-MAPK3

Genes (18): CYP17A1, HMGCR, EDN1, CASP8, NR1H3, BAX, CYP51A1, AR, TGFB1, NPC1L1, BCL2, PRKCA, CASP3, RORC, CASP9, PRKAA2, MAP2, ESR1
Column: Table_2.XLSX-Clematis_chinensis-VCAM1

Genes (465): EFNB2, ABCB1, RELA, HTR7, USP10, HSD17B1, KDM4E, F3, MMP7, MYLK3, CHRM4, IL1B, DRD2, CSNK2A1, LRP1, HTR2A, PTEN, AHR, EIF2S1, ESR1, E2F1, NR1I2, CDKN1B, PTX3, MPO, SOST, CAT, TNF, LAMP1, FOSL1, NOS3, CTSD, CREB1, CCL2, CYP46A1, SMAD2, RUNX2, SHH, PKN1, GUSB, ALOX12, RASSF1, LEF1, CYP1A2, NFKB1, PLK1, CD81, MSH6, RORC, AKR1C4, AXIN1, AKT1, PRKCE, EGF, TGFB1, ADRA2C, XIAP, ID1, NFKBIA, CDK6, INSR, HSPA4, FGF1, CAV3, GABRR3, SPP1, MCU, AKR1C3, CYP2E1, CXCL10, PLP1, STAR, PIK3CD, MAPT, ARG1, KDM1A, RB1, GPR55, SIRT1, MLXIPL, PTPN11, PLAU, BIRC3, XDH, CDK9, VDR, NOTCH1, NKX2-5, CXADR, ERN1, RXRA, CA5B, FGFR2, ERG, E2F2, IRS1, GSK3B, MAPK3, CDK2, SLC1A6, TNKS, APOB, SMAD3, MMP3, PRKCA, NDUFV2, FN1, VCAM1, CXCL8, CXCL1, ZHX2, CYP1A1, GJA1, AR, PTGR1, SERPINE1, NR1H2, STAT3, PRRT2, CYBB, EGLN1, DHODH, CA6, PTPRS, UGT1A9, FCAMR, CCND1, GCK, PLA2G1B, SELE, ALOX5, TERT, NR1H3, P2RX4, DNMT1, AKR1B1, CYP51A1, MMP13, SREBF2, COL1A1, FLT3, DNMT3B, CYCS, PTN, MSH2, DRD1, CYP17A1, SIRT3, NPC1, MAP2, SULT1E1, HVCN1, STAT1, RAF1, BECN1, NEU1, AQP1, PPARA, SLC16A1, FABP5, TOP1, KDR, TLR4, HSPB1, IL4, FOS, HMOX1, GRIN2A, FFAR1, HSF1, ADORA2A, CDKN1A, VEGFA, ATP2A3, MAPK1, SMO, PRKAA2, TLR2, SIGMAR1, SLC22A12, GAK, CTNNB1, EGR1, ABCF3, AXIN2, TH, CCL26, BAX, NOX5, ESRRA, TGFBR1, PTK2B, SLPI, SCAP, SCP2, APEX1, IL17A, CDC42BPA, TP53, RPS6KA3, TNFRSF10B, CRISP2, NOX4, MUC5AC, BMPR2, FOXP3, BCL2, LPL, NGF, PYGL, FASN, SHBG, AXL, TXN, BMP2, CA3, IDO1, DIO1, HSD17B2, PIK3CB, NUAK1, TSPO, BDNF, CHEK2, HMGCR, CDK4, APOE, GPBAR1, EDN1, SRC, GPR35, AQP8, LYN, OLR1, SYK, CYP2J2, DDIT3, TYMS, CLDN5, HSPA5, MAPK8, ABCG8, IKBKB, PLEK, PIK3CG, CYP2D6, CA1, CYP1B1, SREBF1, KHK, USP5, DRD4, DRD3, SLC22A3, HTR2B, JUN, PGP, NKX3-1, ADORA1, MTOR, CYP2C19, ODC1, BCHE, CYP2C8, PTGES, ERBB2, NQO1, DKK1, ADRA2B, CYP3A4, CAMK2B, MET, SCARB1, MCL1, DNAJC5, CAV1, ANO1, MMP2, IGFBP3, MECP2, VIM, EZR, ABCG2, NSFL1C, MYC, TIMP1, SCNN1A, AKR1B10, MAOA, GSTM2, ERN2, RORA, BCL2L1, DAPK1, ACHE, CCN2, MPP1, MMP12, MYLK, LDLR, SGMS2, CEBPB, APP, CRH, CA13, ACE, XBP1, TOP2A, CDK1, HSP90AA1, NOD2, TNFRSF11B, JAK2, IL6, AKR1A1, PTPN1, TRAF2, BBC3, SLC2A4, CORT, ABCG5, CA9, CASP3, GK, CA7, PRKCD, CASP1, ADIPOQ, PIM1, SLC9A3, IRF1, PIK3R1, G6PD, GSTM1, CDKN2A, NPPC, CLDN2, VASP, NR1I3, TYR, CXCR1, IFNG, CXCL2, GAA, MMP1, AURKB, AQP4, NUS1, SLC23A1, ABCC1, MAPK14, APOD, ACAT1, CA5A, PON1, SOD1, PTK2, CA4, PRKCG, AVPR2, NFATC1, PPARG, NR3C1, NOS2, TTR, SDHB, AKR1C2, TJP1, CD38, LAMP2, CD40LG, NCF1, SNX8, UQCRC1, MAOB, CRTC1, IL10, BIRC2, NLRP3, AGT, EGFR, MAP3K5, NFE2L2, CDH1, HNRNPA1, PTGS1, NEK2, CHUK, MDM2, POR, HMGB1, CFLAR, IGF1R, HIF1A, SLC2A1, IL1A, NEK6, CASP9, MMP9, THBS1, CYP19A1, GLO1, CLDN4, GRK6, AKR1C1, MPG, ESR2, AMER1, PLAT, CASP8, BRCA1, CRP, ELK1, CALCA, GSTP1, TNKS2, SLC22A2, ALK, ERBB3, F2, MST1, ALOX15, ATF4, ABCC2, BACE1, NRF1, LY96, PTGS2, FOSL2, HK2, NPC1L1, CA12, TXNIP, GSTK1, FABP1, LEP, CAMK2G, HTR1A, PARP1, CTSL, COG2, MLC1, CCNB1, TRPV1, VRK1, KCNJ11, TBK1, CHRM1, MAPK11, HDAC9, CA14, NEDD4L, PCSK9, IGF2, MICAL1, CA2, COMT, RET, SCD, ICAM1, IL2, NPEPPS, PRKCB, PRKAA1, ABCA1
Column: Table_2.XLSX-All-Gene_name

Genes (198): DNMT3B, MAPK8, CYP19A1, PTK2B, MAOA, ADIPOQ, CA2, CTSD, TNFRSF11B, CRP, JAK2, GSTK1, CASP3, PTEN, KDR, RELA, PTPN1, CHUK, GUSB, PTK2, ERN1, MMP3, BCHE, SELE, TRPV1, TTR, PON1, ABCC2, TXN, NFKB1, MPO, AKR1C3, RUNX2, HSPA4, TNF, CCNB1, PIK3CG, HMGB1, EGLN1, CYP1A2, NOX4, SREBF2, SOD1, AR, IL4, NR1H3, CXCL8, CXCL1, HMOX1, AKR1B10, TNKS, ABCC1, CCN2, IL17A, AKR1C2, SPP1, NLRP3, ESR2, STAT1, CALCA, BMP2, NR1I2, UGT1A9, SIRT3, BCL2, SIRT1, AKT1, HSPA5, PLA2G1B, SLPI, P2RX4, FGF1, BBC3, MAPT, MMP1, CXCR1, SERPINE1, CA3, NOS2, IGF2, CRH, CTNNB1, ACHE, MMP13, SIGMAR1, FN1, THBS1, AKR1C4, RXRA, MMP7, CASP1, STAT3, PIK3CB, MTOR, SOST, GSTM1, ACE, SLC22A2, FGFR2, MAPK1, IL6, LRP1, SLC2A4, MAPK14, DNMT1, LEP, NQO1, TLR2, PRKAA2, SMAD3, MCL1, MMP2, GSTP1, CXCL2, ALOX15, CTSL, DKK1, CYP2E1, IFNG, GJA1, CYBB, VDR, CYP3A4, TP53, VCAM1, CXCL10, CYP2D6, MAPK3, MMP9, AKR1C1, NGF, IRF1, AHR, VIM, CAMK2B, NEU1, ESR1, EDN1, NR3C1, ABCB1, PIK3CD, CYP2C8, APOE, IL10, EGFR, PRKAA1, CYP17A1, FOXP3, NOTCH1, JUN, IL1A, CCL2, ICAM1, CREB1, SMAD2, GLO1, NR1H2, CDKN2A, CYP2C19, PPARG, PTGS2, FOS, TLR4, PTN, CD38, OLR1, AQP1, SLC16A1, NFE2L2, LEF1, CEBPB, CYP1B1, ALOX5, MMP12, VEGFA, CASP8, TGFB1, MYC, CCND1, BDNF, SHBG, SLC2A1, PTGES, ABCG2, IL1B, BECN1, IL2, AKR1B1, PPARA, COL1A1, EZR, TGFBR1, TIMP1, EGR1, PTGS1, HIF1A, CAT, BAX
Column: Table_3.XLSX-Sheet1-MSMP_AND_OA

Genes (931): IL6ST, KHDRBS1, IDS, GGCX, GRP, PSEN1, TNFRSF1A, COL5A1, ADAMTS5, SPAG9, KDM6B, DKK2, CCN6, ITGA4, NOS2, AKR1B10, PDCD5, SLC10A1, GDF5, XYLT1, CXCL12, WNT3A, SFRP1, IMMT, CSF1R, TRIM2, IGF2, AKR1D1, GNAQ, UGT1A8, CYP17A1, BMP2, JUN, IL18R1, AIP, TIMP4, ALB, UGT2B4, DECR1, POSTN, FCGR3A, GABRB2, HPGD, COL9A2, PDCD6IP, SLC16A1, RHOB, THBS4, NR1D1, SIGMAR1, IL15, ALPL, CRLF1, DOT1L, CXCL2, CYP2A6, PTPN1, BGLAP, MRC1, NAT2, CMKLR1, COL2A1, ESD, CHI3L2, CA2, GJA1, CYP2C19, SCN9A, EXT1, PTK2, CTSS, AR, PTGES, WWP2, S100A8, MSC, BGN, HYAL2, SULT1A3, HS6ST2, IL17A, PRKAA1, HLA-DPB1, CYP4A11, ENO1, CES1, CD163, MAPK14, ASPSCR1, NME8, ABCB1, EGLN1, MRPL49, EFEMP1, CCL2, UGT2B7, STAB2, ADAMTS3, BBC3, TLR3, REG1A, KL, MMP8, HABP2, ITGA6, MTOR, OSM, HSPA5, HPGDS, TIMP1, CCN5, TTN, HGD, TBC1D1, ESR1, PTGR2, SFRP4, CRP, COL9A1, SDCBP, LGR4, LCN2, CARD14, CXCR1, OMD, CYP1B1, PAQR7, F2RL1, CYP2C8, WNT16, MMP13, PIK3CD, NAV3, CCL17, ABCC1, TNFSF10, COL9A3, SRD5A2, MIA, EEF2, PDE1C, GPR39, ROM1, NFKB1, TRAF3, SLC22A7, VCAM1, TKTL1, CDKN2A, MYC, SLCO1B1, F9, NHS, EGFR, LGALS1, CYP19A1, CRK, HMMR, HAVCR2, IL32, SCN4A, MMP7, GREM1, CHAT, CXCR4, ENPP1, CDKN2D, SLC26A2, ROS1, HMGB2, LAYN, CYP1A2, IGFBP7, DNMT3A, UGT1A1, IL1RN, TGM2, THBS1, SIRT6, HLA-DRB1, NR4A1, LPAR1, SNRPN, PLCD1, P2RX4, MAP1LC3B, S100B, RACK1, MMP2, PRG4, LANCL1, CD19, BAX, JUND, PRKAA2, ANGPTL4, ABCC11, SLC39A8, DAPP1, GLI1, PPP1R11, TWIST1, BMP4, NDUFV1, TRIM63, ADIPOR1, IGF1, CYP2D6, ATF3, IL6, ADAM12, PLA2G2A, ETS1, HIF1A, MYOG, SOST, MATN3, IL13, PHB2, GSTK1, SHBG, CHUK, THY1, ADAM17, SLC16A7, CANT1, AVL9, RABEPK, HMGA2, FGFR2, RETN, IL3, AIMP2, PPARA, MMP3, UGT1A3, NFATC2, CCR5, IDUA, TSC1, PTGES3, PGD, TRPV5, CD34, IL1A, VTN, BMP6, BDKRB2, LRP5, AURKA, NGF, PSMD7, SULT1A1, SOX9, CCL5, TRPV1, CNR1, HEXB, EBNA1BP2, LEPR, MPHOSPH9, TNNC1, TNFRSF11B, F8, PTRH1, SLC2A3, LGALS3, SMAD2, ANAPC4, NR1H2, TRAP1, HMGB1, HSD11B2, DNMT1, CCN1, CPSF6, ASPN, UNC5C, GABRA3, POMC, TNKS, CAMK2B, CRYAB, SEMA3A, WNK1, SFRP2, SGSH, FGF23, TRPV4, ADAMTS12, ASPRV1, CALM2, CYBB, ANP32A, SLC47A1, ESR2, DIO2, GFER, CYP2B6, SMAD3, SLC6A4, MTRR, TIMP2, CAT, CRH, RXRA, SPAM1, CHST11, FOXM1, ADIPOR2, LRP1, ACHE, IRF4, PPP2R1A, FGFR1, HTRA1, GPI, IL6R, ICAM1, NAMPT, CXCL1, PTH1R, BDNF, CTNNB1, EDN1, SERPINA6, AHSA1, MAPK1, GLO1, BMP7, ANK1, TP53, CD38, TGFBR1, ABCC4, FTL, DMP1, KNG1, NODAL, VIP, LMX1B, DPP4, GRIN2B, TARDBP, PCNA, XCL1, SCARB2, FGF2, APLN, STS, MFHAS1, LIF, MSN, HSPA4, CCR2, B2M, BRD4, CASP3, COL1A1, CREB1, TFPI2, SLC22A6, FOS, ZC3H12A, SDHA, IL7, GABPA, FUT1, ARHGEF7, GDNF, RAPH1, CCL22, ADAMTS14, IDH3A, KIF26B, CASP8, SRY, ADAMTS7, ATP6V1B2, FAAH, S100A10, FGF18, SFTPD, CFAP97, SLC2A2, CYP2C9, DCN, GZMA, PTH, ASIC1, CCND1, PSMB1, SLC6A2, GLRA1, UGT1A10, CLOCK, NR3C1, CLU, ACVRL1, PANX3, RUNX2, S100A4, ACO1, GRN, BMP5, CIRBP, LUM, SLC35D4, BCL2, GPR22, HYAL4, MOK, TRAF6, FN1, HDAC2, FCGR3B, CYP3A4, EZH2, SOCS1, CXCR3, PRNP, HDAC4, HPSE, ATP1A3, TIMP3, AKR1B1, GABRB1, SOX11, GABRA4, PDHA1, HSD11B1, TNFRSF11A, CYP3A7, ITGB2, IL1B, MYOF, FOXO4, GUSB, PAEP, PADI2, CYP2E1, IL16, AKR1C3, PTN, CASR, IRF5, GPNMB, COL11A1, HYAL3, COG5, STAT1, RSPO2, EGR1, PIK3CG, ALOX15, LEF1, GDE1, COL6A2, MMP19, CXCL10, DPYSL2, FLT4, ABCC5, KDR, RYR3, CRADD, ADM, GABRA1, RCN3, IRF1, VCAN, HIBCH, IMPG2, PHLPP1, IL2, SGCG, PON1, S100A12, YWHAQ, TGFBR2, PTGS2, AKR1C1, CD46, VEGFC, EBI3, APOA1, SREBF2, ELANE, GPR101, POU3F3, SPP1, DUS4L, ANXA1, CYP3A43, REN, GABRP, CXCL13, SLPI, DKK1, MSTN, CXCR2, GABRA5, DDR2, HADHA, SCN3A, CA3, CYP2C18, CTHRC1, IL37, P2RX7, UGT1A9, TCF4, POLDIP2, APRT, DPEP1, KCNQ2, BCHE, GLP1R, UFSP2, TNFRSF1B, GHR, SIRT3, UGT1A6, ABCC2, MAOA, PTEN, GLT8D1, CTSD, SLCO1A2, KCNQ3, HECW1, MEFV, NDUFS8, PRELP, SCRN1, TGFB2, TLR4, PTK2B, PLA2G1B, CD44, CILP, NR1I2, C1QBP, MAPK8, SLC52A1, PFKFB3, ADAMTS9, ANGPTL3, PTGDR2, GNL3, ESRRG, ADIPOQ, PRKAB1, CPB1, MCF2L, GLS, IL33, SYT1, NOTCH1, PTCH1, PLA2G4A, ANGPT1, HMOX1, COMP, SEC23A, PLAAT4, CXCL9, TYROBP, PAPSS2, ABCC6, TP63, FSTL1, HRH2, CISH, OPRK1, FBXO8, SERPINE1, COL10A1, PITX1, PHEX, ABCB6, TGFA, CTSB, COL5A2, SEMA6A, PAX5, FABP2, CCN4, ZNF687, MMP1, CD14, ETFA, NFE2L2, GLB1, GLUL, S100A11, TGFB3, CALM1, SLC2A4, DNMT3B, PIK3CB, TXNRD1, TTR, DYNC1I1, KIF22, CCL11, GAPDH, CD68, OPCML, GABRQ, JAK2, PIEZO1, STAT3, FHL2, CXCL8, CCN2, UCMA, CALCA, ACAN, GABRB3, CLIC1, TNFRSF6B, IL23A, KIRREL3, MCL1, FAS, VIM, TXN, RAC1, PADI4, PPARD, ATG5, KLF2, IL22, NQO1, CALM3, MYH13, LMNA, NEU1, SLCO1C1, HFE, VDAC2, CLCN7, CNGB1, MAP3K7, CLCNKA, NME2, COL3A1, FGF1, HLA-DPA1, SERPINA7, JUNB, BEST1, SMAD1, SLC2A1, ATP7B, NGFR, CCN3, GABRG3, FRZB, FABP4, EPAS1, ATP4A, HAS1, EIF2AK2, TNF, MIP, EXT2, TRPS1, NTRK1, FIS1, ELF3, CCR3, ANKH, GSTP1, GABRD, HBP1, HOXD9, TNFSF13B, MVP, WNT5A, PGPEP1, HAPLN3, PTGS1, MATN1, OSCAR, GLIS3, SELE, C4BPA, HDAC1, RNF19A, GABRA6, ZFP36, CLIC4, ACAA2, CD86, IFNG, ARMH1, ALOX5, SCN10A, ACE, GABRG2, COL1A2, LRCH1, BDKRB1, PTGER4, RARRES2, VDR, MYD88, TNC, RBM6, ERN1, CX3CR1, AQP1, CYP3A5, SCUBE1, CDH5, CCR6, ELAVL2, LTBP1, IL34, LOXL2, FOSB, MPO, SULF2, S100A1, BUD31, IL1R1, BECN1, AGER, SOCS3, ANXA6, CFTR, OPTC, BSG, AKR1C4, PRKN, KIF7, ULK1, CXCR5, S100A9, CYBA, RPSA, CEMIP, AMACR, UGT1A7, IL11, NR0B1, TNFSF11, CPNE4, IL4, S100A7, MFAP1, ASCC1, SUMO2, SUPT3H, THBD, PRKCZ, PIK3CA, TGFB1, CCNB1, LTBP3, FGFR3, JAG1, GORASP1, PLG, ITGB1, AKT1, STMN1, UQCC1, ADGRG2, CDH11, HYAL1, SLC40A1, ADAMTS4, EFEMP2, SOD1, FTO, PECAM1, APOE, IL21, CTSK, CHADL, TSKU, CEBPB, NCOA3, ACLY, AHR, CALR, AK4, GABRE, GLA, CLEC3A, ETS2, NR1H3, P3H3, TGFBI, GNAS, VEGFA, PPARG, LRRC32, EDIL3, NTN1, AEBP1, GRAP2, HDAC7, FBRS, BTNL2, SLC44A2, RAN, IL17F, DDX3X, CHI3L1, SLC6A3, SNURF, SLC22A2, CTSL, LRPPRC, LYVE1, ZMPSTE24, ABCC3, NLRP3, TACR1, PRDX2, IL18, HAPLN1, TLR2, CSF2, TNFAIP6, MAPT, EZR, AKR1C2, TLR9, SDC4, FOXO3, PLS3, MMRN1, GSTM1, MTF1, CALCR, TNFSF14, ABCG2, PTHLH, TREM1, CD82, MGP, ADAMTS16, STMN2, EPHB2, SDC1, MAPK12, TAC1, CNMD, TDO2, SLCO2B1, ARHGEF2, SLC22A8, FAM53A, UGT2B15, IDH2, DBH, MAPK3, INHBA, ABCB11, SULF1, CLEC4D, PLCG1, CRAT, NCAN, ST14, TNFSF15, SLC22A11, CYP11B1, SOD2, CSF3, RIPK1, OPA1, SYVN1, IL10, AGTR1, NOX4, FOXP3, IL5, MMP9, SSRP1, GABRA2, PLOD2, HABP4, IL9, PDPK1, ISOC2, CX3CL1, TBX5, GP1BA, ADAMTS1, CCL20, GALNS, ACTB, CXCL6, SIRT1, PANK2, ARSB, SEMA4A, CMC1, LEP, PSEN2, ALCAM, COL11A2, CYP11B2, SLC22A1, ADAM15, RELA, PYCARD, GABRG1, FLT1, OLR1, CAPG, SQSTM1, SORBS2, DMD, C5AR1, ALDH1A2, FMOD, SMURF2, RENBP, MMP12, CD40, CASP1, DUSP1, YAP1, PTGER1
Column: Table_7.XLSX-Targets_of_OA-A2M

Genes (25): MMP2, TGFB1, MAPK1, IL1B, AR, AKT1, HIF1A, MAPK14, VEGFA, CASP3, RELA, EGFR, ACHE, NFKB1, PTGS2, BCL2, VCAM1, TNF, MAPK8, JUN, MAPK3, MMP9, NR1H3, BAX, CYP19A1
Column: Table_8.XLSX-Sheet1-label

Genes (173): CAMK2B, VCAM1, AKR1B1, MAPK8, CCNB1, NOTCH1, GJA1, BBC3, IL1B, CASP3, SMAD3, FOXP3, UGT1A9, EGLN1, VIM, LRP1, STAT3, CYBB, CREB1, TIMP1, MAPK14, CYP27B1, MAOA, PTK2B, TRPV1, RUNX2, MMP1, GSTM1, CXCL2, CHUK, CYP1A2, ADIPOQ, MPO, MTOR, MAPK3, NOX4, CEBPB, IL1A, CYP19A1, CXCL10, CXCR1, ESR2, CXCL1, IL17A, PTGES, SIGMAR1, TXN, EZR, APOE, SMAD2, CCL2, SREBF2, CCN2, AKR1C4, BDNF, IRF1, AKR1C1, HMGB1, MMP12, ICAM1, AKT1, CTSL, TLR4, TP53, TLR2, ERN1, MAPT, PTK2, CYP3A4, CYP2E1, CTSD, DKK1, CAT, JAK2, IL6, IFNG, AKR1C2, NLRP3, FGFR2, STAT1, CDKN2A, TTR, CYP2C19, CRP, HSPA5, MYC, HSPA4, PRKAA1, SPP1, NR1H3, PPARA, SIRT1, MMP3, CASP8, MMP9, CYP2D6, PPARG, CYP2C8, FGF1, GUSB, PTGS1, SOST, CTNNB1, NFKB1, SLC2A4, PRKAA2, NR1H2, DNMT1, AR, SIRT3, EGR1, BMP2, COL18A1, MCL1, ALOX5, SERPINE1, FOS, EDN1, IL2, GSTP1, CD38, TNF, MAPK1, PIK3CD, EGFR, CXCL8, PON1, SOD1, PIK3CG, THBS1, AKR1B10, RELA, BCL2, COL1A1, AKR1C3, CCND1, JUN, PTGS2, ESR1, PTPN1, DNMT3B, LEF1, TGFB1, NFE2L2, PIK3CB, HMOX1, BAX, RXRA, IL4, IL10, CYP17A1, LEP, KDR, SELE, ALOX15, TGFBR1, PTEN, NR1I2, MMP13, MMP7, TNKS, NR3C1, NOS2, AHR, CASP1, MMP2, SLC2A1, OLR1, HIF1A, BECN1, CYP1B1, FN1, NQO1
Column: Data_Sheet_1.CSV--name; Data_Sheet_1.CSV--shared_name

Paper: PMC11527633
